Gene lists read by software from the paper's tables and supplementary files (Rummagene). Names were converted to human gene symbols, whatever the organism studied; row order is not kept.

Genes (6): EGFR, AKT1, PTGS2, MAPK1, HSP90AB1, RELA
Column: v1.xml-TABLE_2-Target_protein

Paper: PMC13724989
